Paper: PMC11986173
Gene lists read by software from the paper's tables and supplementary files (Rummagene). Names were converted to human gene symbols, whatever the organism studied; row order is not kept.

Column: 41419_2025_7527_MOESM2_ESM.pdf-0-Unnamed_0
Genes (6): ALPL, GAPDH, GPX4, METTL16, RUNX2, SLC7A11
